Gene lists read by software from the paper's tables and supplementary files (Rummagene). Names were converted to human gene symbols, whatever the organism studied; row order is not kept.

Genes (36): BMP4 CDH5 CXCL12 CXCR4 EPHA2 HIF1A HSP90B1 LAMC2 LGALS3 LOXL2 MMP1 MMP14 MMP2 MMP3 MMP9 NODAL NOTCH1 PIK3CA POSTN PTGS2 PTK2 ROCK1 ROCK2 RUNX2 SNAI1 SNAI2 SNAI3 TF TFPI2 TGFB1 TWIST1 TWIST2 USP19 VEGFA ZEB1 ZEB2
Column: Table2.xls-Table_S2-Gene

Paper: PMC11061449
